Paper: PMC3143062
Source: Rummagene, which extracts columns of genes from supplementary tables. Genes are given as human symbols even where the study used another organism, and not in the table's order.

Column: v1.xml-Table_1-Known_structural_functional_features_of_KLF_Family_members_of_the_of_Sp1-like_KLF_family_members
Genes (17): KLF12, KLF10, KLF8, KLF4, KLF2, KLF6, KLF3, KLF11, KLF1, KLF15, KLF16, KLF7, KLF17, KLF13, KLF9, KLF14, KLF5
